Source: Rummagene, which extracts columns of genes from supplementary tables. Genes are given as human symbols even where the study used another organism, and not in the table's order.

Genes (6): KRT1 KRT3 KRT4 KRT5 KRT7 KRT9
Column: 40793_2025_669_MOESM1_ESM.pdf-1-Metagenome

Paper: PMC11800652
